Source: Rummagene, which extracts columns of genes from supplementary tables. Genes are given as human symbols even where the study used another organism, and not in the table's order.

Genes (29): NUDT4B AGO2 DCPS EIF4A1 IFIT5 NUDT3 EIF4E3 NCBP3 EIF3D DCP2 NCBP2L NUDT16 NUDT11 NCBP2 EIF4G3 GEMIN5 NSUN2 NCBP1 LSM1 LARP1 EIF4E EIF4E2 METTL1 NUDT10 CYFIP1 NUDT4 SNUPN EIF4E1B WDR4
Column: 41065_2024_324_MOESM1_ESM.csv--m7G-related_regulators

Genes (24): NUDT4 NCBP1 NSUN2 EIF4E LSM1 WDR4 EIF4E3 IFIT5 EIF4G3 NUDT11 EIF4E2 NUDT10 LARP1 GEMIN5 ID1 EIF3D NUDT16 AGO2 DCP2 DCPS NCBP2 SNUPN METTL1 CYFIP1
Column: 41065_2024_324_MOESM2_ESM.csv--TCGA_database

Paper: PMC11234703
